Gene lists read by software from the paper's tables and supplementary files (Rummagene). Names were converted to human gene symbols, whatever the organism studied; row order is not kept.

Genes (5): ALKBH5 METTL3 YTHDF3 IGF2BP2 YTHDC1
Column: ncrna-07-00031.nxml--m
Caption: pathogenesis and progression of various diseases, such as those summarized in the following paragraphs (**Table 1**)  A non-exhaustive list of m6A modified lncRNAsYTHDC1METTL3 and METTL14ALKBH5IGF2BP2YTHDF3METTL3METTl3

Paper: PMC8163165
